Paper: PMC12212446
Gene lists read by software from the paper's tables and supplementary files (Rummagene). Names were converted to human gene symbols, whatever the organism studied; row order is not kept.

Column: iovs-66-6-83_s002.xlsx-sclera_cells_DEG-gene
Genes (1905): ABCA1 ABCB1 ABCC9 ABCF1 ABHD12 ABHD4 ABI1 ABI3BP ABLIM1 ABRACL ACAA2 ACADVL ACAT1 ACE ACIN1 ACKR3 ACLY ACO2 ACOX1 ACSF2 ACSL6 ACTA2 ACTG1 ACTG2 ACTN1 ACTN4 ACTR2 ADAM10 ADAM17 ADAM23 ADAM9 ADAMTS1 ADAMTS2 ADAMTS20 ADAMTSL3 ADAMTSL4 ADAR ADCY2 ADCY3 ADCY4 ADCY5 ADCY6 ADD3 ADGRF5 ADGRG1 ADGRG6 ADGRL2 ADGRL4 ADH5 ADI1 ADIPOR2 AEBP1 AFAP1L2 AFTPH AGA AIF1 AKAP12 AKAP8 AKAP9 AKR1A1 AKR1B1 AKR1B10 AKT3 ALCAM ALDH18A1 ALDH6A1 ALG5 ALG8 ALOX5 ALOX5AP AMOTL2 AMZ2 ANAPC16 ANAPC5 ANGPT1 ANGPT2 ANK3 ANKRD12 ANKRD17 ANKRD50 ANKS1B ANP32B ANTXR2 ANXA1 ANXA3 ANXA5 ANXA6 ANXA8 AOAH AOC3 AOPEP AP1S2 AP2M1 AP3B1 APC APEX1 APH1B APLP2 APP APPL2 ARAP3 ARF6 ARHGAP10 ARHGAP17 ARHGAP27 ARHGAP29 ARHGAP5 ARHGDIB ARHGEF40 ARHGEF7 ARL4A ARL6IP1 ARL6IP5 ARMCX2 ARMCX3 ARPC1A ARPC1B ARPC2 ARPC3 ARPC4 ARPC5L ARRB1 ARSL ART3 ASAH1 ASPN ATG3 ATG4C ATL1 ATL2 ATOSA ATOX1 ATP1B1 ATP1B3 ATP2A2 ATP2B1 ATP2C1 ATP5F1A ATP5F1B ATP5F1C ATP5F1E ATP5MC1 ATP5MC3 ATP6AP2 ATP6V0A1 ATP6V0B ATP6V0C ATP6V0D1 ATP6V0E1 ATP6V1B2 ATP6V1C1 ATP6V1D ATP6V1E1 ATP6V1H ATP8A1 ATXN7L1 AXL B2M BACE2 BACH1 BAG3 BAZ1A BAZ2B BBS2 BBX BCAP31 BCHE BCL6B BCLAF1 BCO2 BDH2 BEX5 BGN BICC1 BIN2 BIRC6 BLMH BLNK BLTP1 BLTP2 BLVRA BMP1 BMP2K BMP5 BMPR2 BNC2 BNIP3L BOC BPTF BRCA1 BRD7 BRD8 BRI3 BTBD10 BTF3 BTG1 BUB3 BZW1 BZW2 C11orf96 C1QA C1QC C1R C1S C1orf115 C1orf162 C1orf54 C2 C5AR1 C5orf24 C9orf78 CAB39L CAD CADM1 CADM3 CADM4 CALCRL CALD1 CALM1 CALM2 CALU CAMK2D CAND1 CANX CAPG CAPN2 CAPN6 CAPNS1 CARD10 CARD6 CASP6 CASQ2 CAT CAV1 CAV2 CAVIN2 CAVIN3 CBX5 CC2D1B CCAR1 CCDC15 CCDC152 CCDC28B CCDC3 CCDC34 CCDC47 CCDC50 CCDC8 CCDC80 CCDC88A CCDC91 CCIN CCL14 CCL2 CCM2L CCN1 CCN2 CCNB2 CCNT2 CCPG1 CCSER2 CCT2 CCT3 CCT4 CCT5 CCT7 CD14 CD163 CD164 CD200 CD2BP2 CD300LG CD34 CD44 CD53 CD68 CD74 CD83 CD93 CDC14B CDC42BPA CDC42EP1 CDC5L CDH11 CDH19 CDH2 CDH3 CDH5 CDK1 CDK15 CDK2 CDK4 CDKN2C CDKN3 CDO1 CELF2 CENPE CENPH CENPN CENPP CENPS CENPU CENPV CEP170 CEP95 CERKL CERS4 CETN2 CFAP20 CFAP70 CFL2 CGREF1 CHD3 CHDH CHL1 CHMP2A CHMP5 CHN1 CHP2 CHPF CHRDL1 CIAO2A CIBAR1 CIDEA CILP CISD1 CISD3 CITED1 CKAP2 CKAP4 CKAP5 CKS1B CLCN3 CLDN10 CLEC14A CLGN CLIC4 CLIP1 CLK1 CLK4 CLPTM1 CLPTM1L CLTA CLTC CMAS CMBL CMC2 CMIP CMTM5 CNDP2 CNIH4 CNMD CNOT6L CNRIP1 CNTNAP2 COA3 COA5 COBLL1 COCH COL11A1 COL12A1 COL14A1 COL15A1 COL16A1 COL1A1 COL1A2 COL28A1 COL2A1 COL3A1 COL4A1 COL4A2 COL5A2 COL5A3 COL6A1 COL8A1 COLEC12 COMMD3 COMMD6 COMT COPRS COPS2 COPS6 COPZ2 CORO1A COX14 COX17 COX4I1 COX4I2 COX5A COX5B COX6A1 COX8A CP CPD CPEB3 CPNE3 CPOX CPQ CPSF3 CPSF6 CPXM1 CPZ CRABP1 CRABP2 CREG1 CRISPLD1 CRTAP CRTC2 CRYAB CRYBG3 CS CSE1L CSF1R CSF2RB CSGALNACT1 CSNK1A1 CSNK2B CSPG4 CSRNP1 CSRP1 CSTB CTCF CTDNEP1 CTNNA1 CTNNAL1 CTNNB1 CTNNBIP1 CTNND1 CTSA CTSB CTSC CTSF CTSK CTSS CTSV CTSZ CUEDC2 CUL1 CUL3 CUTA CWC27 CXCL8 CYB561A3 CYB5A CYB5R1 CYB5R3 CYFIP1 CYSTM1 CYYR1 DAAM2 DAB2 DAG1 DARS1 DBNDD2 DCAF13 DCBLD2 DCC DCLK1 DCN DCT DCTN6 DDAH2 DDB1 DDIT4 DDR1 DDR2 DDRGK1 DDX17 DDX23 DDX24 DDX27 DDX39B DDX3X DDX46 DDX5 DEK DENR DEPP1 DERA DES DESI2 DHRS7 DHX15 DHX36 DHX9 DIPK2B DKK3 DLC1 DLGAP5 DMXL2 DNAJB4 DNAJB9 DNAJC10 DNAJC7 DNASE2 DNPEP DOCK10 DOCK7 DOCK8 DOCK9 DPYSL3 DRAM2 DRC8 DST DSTN DTD1 DTNA DTWD1 DTX3 DTYMK DUSP1 DUSP6 DYNC1I2 DYNLT1 DYSF EBAG9 EBF2 ECE1 ECHS1 ECM2 ECRG4 EDN3 EDNRA EDNRB EFCAB14 EFEMP1 EFHD2 EFNA1 EGFL8 EHD1 EID1 EIF2D EIF2S1 EIF3A EIF3B EIF3D EIF3E EIF3F EIF3H EIF3J EIF3K EIF3L EIF5 EIF5B EIF6 ELF1 ELK3 ELOVL5 EMB EMC4 EMC6 EMC7 EMCN EMD EMILIN1 EML4 EMP1 EMP3 ENDOD1 ENG ENO1 ENPP2 ENSA ENTPD1 EPAS1 EPB41L2 EPB41L3 EPHA5 EPHB4 EPHX1 EPRS1 EPS15 EPS8 ERBIN ERG ERG28 ERLEC1 ESYT1 ESYT2 ETF1 ETNK1 EVI5 EXOC1 EXOC3 EXT1 EZH2 F11R FABP3 FABP5 FABP7 FADS2 FADS3 FAIM FAM111A FAM114A1 FAM120B FAM162B FAM171A1 FAM174A FAM234A FAM32A FAM81A FAP FAR1 FARP1 FAT1 FAXDC2 FBLN2 FBN1 FBN2 FBXO11 FCGRT FERMT2 FEZ1 FEZ2 FGF7 FGFR1 FGFR2 FHL5 FIGN FILIP1 FILIP1L FIS1 FJX1 FKBP10 FKBP14 FKBP4 FKBP7 FLI1 FLNB FLRT3 FLT1 FN1 FNBP1 FNBP4 FNDC1 FOS FOSB FOXC1 FOXD3 FOXF2 FRA10AC1 FRMD4A FRMD4B FRMD6 FRY FSTL1 FSTL5 FTL FUNDC2 FUS FXR1 FXYD6 FYB1 FYN FZD4 GABARAPL2 GALNT12 GALNT2 GARRE1 GARS1 GAS2 GAS2L3 GASK1B GATM GDI1 GFRA3 GGH GHR GIGYF2 GJA4 GJC1 GLIPR1 GLRX3 GLS GLT8D1 GLT8D2 GLUL GMFB GNAI1 GNAI2 GNAL GNAS GNG11 GNGT2 GNPDA1 GNPTAB GNS GOLM1 GOLPH3 GPAA1 GPC3 GPC6 GPI GPM6A GPNMB GPR137B GPR155 GPR183 GPR34 GPX7 GPX8 GRB2 GRIK2 GRN GSN GSTA5 GSTM2 GSTO1 GTF2E2 GTF2H5 GTF2I GUCY1A1 GUSB H2AJ HAPSTR1 HAT1 HCLS1 HCST HDAC1 HDAC2 HDLBP HEBP1 HECTD1 HEG1 HELLS HERPUD1 HES1 HIBADH HIF1A HIGD1B HIPK1 HK1 HK2 HLA-DMA HLA-DQB2 HLA-DRA HLF HLTF HMGN3 HMOX1 HMOX2 HNMT HNRNPD HNRNPR HNRNPU HOOK3 HP1BP3 HPF1 HPRT1 HPS4 HS3ST5 HSD17B10 HSD17B12 HSDL2 HSP90AA1 HSP90AB1 HSPA2 HSPA4 HSPA9 HSPB1 HSPB8 HSPD1 HSPG2 HSPH1 HTRA1 HUWE1 HYAL2 HYPK ICA1 ICAM1 ICAM2 ICMT ID1 ID2 IDH2 IER3 IFI44L IFNAR1 IFNGR1 IGF1 IGF2BP2 IGF2R IGFBP4 IGFBP5 IGFBP6 IGSF10 IGSF8 IKBIP IL10RA IL1B IL1R2 IL34 ILF2 ILF3 ILK IMMT IMPDH2 INPP1 INPP4B INPPL1 INSC INTS3 IP6K2 IPO11 IPO5 IPO7 IQGAP1 IRAG1 IRAK2 IRF5 IRF8 ISCU ISLR ITGA1 ITGA5 ITGA6 ITGA7 ITGAV ITGB1 ITGB2 ITGB5 ITGB8 ITGBL1 ITIH5 ITM2A ITPA ITPR3 ITPRID2 ITSN1 ITSN2 IVNS1ABP JAG1 JAK1 JAM3 JCAD JUN JUP KANK1 KANK3 KANSL1L KANSL2 KARS1 KAZALD1 KCNAB1 KCNJ13 KCNJ8 KCNMB1 KDELR2 KDELR3 KDM5A KDM6B KDR KERA KGD4 KHDRBS1 KIAA0930 KIDINS220 KIF20A KIF20B KIF23 KIF3A KIF5B KLF6 KLF9 KLHDC8B KLHL12 KLHL23 KLHL24 KMT2E KPNB1 KRT10 KTN1 LACTB LAGE3 LAMA2 LAMA4 LAMB1 LAMC1 LAMP1 LAMTOR1 LAMTOR2 LAMTOR4 LAP3 LAPTM4A LAPTM4B LARP1 LARP7 LASP1 LATS2 LCP1 LCP2 LCT LDB1 LDB2 LGALS3 LGALS8 LGI1 LGI4 LGMN LHFPL6 LIMA1 LIMCH1 LIPA LMAN1 LMAN2 LMBRD1 LMCD1 LMO2 LMO4 LMOD1 LOX LOXL1 LOXL2 LPAR6 LPL LPP LRIG1 LRIG3 LRP10 LRRC59 LRRCC1 LRRFIP2 LSM6 LSM8 LTA4H LTAP1 LTBP1 LUC7L LUC7L3 LUM LXN LYN LYPLA1 LYST LYVE1 M6PR MACF1 MACROH2A1 MAD2L1 MAFB MAGED1 MAL MALL MAN2A2 MANF MAP1B MAP2K1 MAP3K2 MAP3K20 MAP3K3 MAP4K4 MAP7D1 MAPK13 MAPK6 MAPRE1 MARCHF7 MARCKS MARCKSL1 MARK3 MATN1 MATN2 MAX MBD1 MBD2 MBNL1 MBNL2 MCAM MCL1 MCM2 MCM4 MCM7 MCUB MDH2 MDK MEA1 MECOM MEF2A MEF2C MEGF9 MEST MET METRNL METTL9 MFAP4 MFAP5 MFNG MGAT1 MGAT2 MGAT4B MGP MGRN1 MGST3 MIA3 MICAL3 MIER1 MIF MINDY2 MITF MKX MLANA MLEC MLIP MLPH MMP15 MMP16 MMP2 MMRN2 MOB2 MOXD1 MPC1 MPDZ MPL MPLKIP MPP1 MPZ MRC1 MRPL17 MRPL22 MRPL27 MRPL3 MRPL41 MRPL44 MRPL52 MRPL55 MRPL58 MRPS25 MRPS26 MRPS28 MRPS35 MRTFB MSANTD2 MSL1 MSR1 MSRB1 MT-CO1 MT-CO2 MT-ND4L MT-ND5 MTCH1 MTF2 MTMR2 MTSS1 MTUS1 MVP MYADM MYBPC1 MYEF2 MYH11 MYH9 MYL9 MYLIP MYO10 MYO1B MYO1C MYO1F MYO5A MYOF MYOM1 NAA38 NANS NAP1L1 NAPA NAPG NASP NAV1 NBL1 NBN NCAM1 NCAPG NCAPG2 NCAPH2 NCK1 NCKAP1 NCKAP1L NCOA4 NCOR1 NDC80 NDFIP1 NDN NDNF NDRG2 NDST1 NDUFA12 NDUFA3 NDUFA6 NDUFA8 NDUFA9 NDUFAB1 NDUFB5 NDUFB9 NDUFS1 NDUFS2 NDUFS3 NDUFS4 NDUFV2 NECAP2 NECTIN2 NEDD8 NEK1 NELFCD NELFE NET1 NEURL1B NEXN NFE2L1 NFE2L2 NFIB NFIL3 NFKB1 NFKBIA NFKBID NFKBIZ NHP2 NID2 NIPA2 NIPBL NIPSNAP2 NKTR NNT NOP56 NOP58 NOS3 NOSTRIN NOTCH3 NPC1 NPC2 NPR1 NR2F1 NR2F2 NR4A1 NR4A2 NR4A3 NRDC NRK NRM NRP2 NSD3 NSFL1C NSUN4 NSUN7 NT5C3A NT5E NTAN1 NTRK2 NUAK1 NUB1 NUCB2 NUCKS1 NUCLEOLIN NUDC NUDT21 NUDT3 NUDT9 NUMB NUP50 NUPR1 NUS1 OAT OAZ2 OCA2 OCIAD2 ODC1 OGA OGDH OGN OLA1 OLFML2B ORMDL2 OSBPL1A OSBPL9 OSER1 OSTC OSTM1 OXCT1 OXR1 P3H1 P3H2 P3H3 P3H4 P4HA1 P4HA3 PABPN1 PACSIN2 PACSIN3 PAF1 PAFAH1B3 PAICS PAK2 PALLD PALS1 PAM PAMR1 PAPSS1 PAPSS2 PARM1 PARP1 PAX3 PBRM1 PBX1 PBX2 PCBP4 PCCB PCDH12 PCDH17 PCM1 PCMT1 PCMTD1 PCNA PCNP PCOLCE PCOLCE2 PDAP1 PDCD10 PDCD4 PDCD6 PDCL3 PDE2A PDE4B PDE5A PDE8A PDGFC PDGFRB PDGFRL PDHA1 PDIA5 PDIA6 PDLIM1 PDLIM3 PDLIM4 PDLIM5 PDS5A PDZRN3 PEA15 PECAM1 PEG10 PEPD PET100 PFDN1 PFDN5 PFDN6 PFKFB3 PFN1 PFN2 PHACTR1 PHB2 PHC2 PHF10 PHF14 PHF20L1 PHF3 PHGDH PHIP PHLDB1 PHLDB2 PICALM PIK3AP1 PIK3C2B PIK3CB PIK3R1 PISD PITPNA PITPNB PITX2 PKDCC PKIB PKM PKP4 PLA2G2D PLA2G7 PLAAT3 PLAT PLAU PLAUR PLCB4 PLCE1 PLCG1 PLEKHA1 PLEKHA4 PLEKHB1 PLEKHG3 PLEKHO1 PLIN2 PLK2 PLN PLOD1 PLP1 PLP2 PLPP1 PLS3 PLTP PLVAP PLXDC2 PLXNB3 PLXND1 PM20D1 PMEL PMP22 PNISR PNKD PNN PNP PNRC1 POGLUT2 POLR2B POLR2F POLR2H POMP PON2 POSTN PPA2 PPFIBP1 PPIC PPID PPM1A PPM1G PPP1CA PPP1CB PPP1CC PPP1R12A PPP1R13B PPP1R14A PPP1R8 PPP2R2A PPP2R5A PPP2R5C PPP3CA PPP4C PPP4R1 PPP4R2 PPP4R3A PRCP PRDX4 PRELID1 PRELP PREX2 PRKAR1A PRKAR2A PRKG1 PRMT1 PROS1 PRP4K PRPF19 PRPF38B PRRC1 PRRC2C PRRX1 PRSS23 PRX PSAP PSEN2 PSIP1 PSMA5 PSMA6 PSMB4 PSMB5 PSMB7 PSMC3IP PSMC6 PSMD1 PSMD14 PSME1 PSME2 PSMG2 PTEN PTGS2 PTH1R PTK2 PTN PTP4A2 PTPN12 PTPN13 PTPRB PTPRC PTPRG PTPRM PUM1 QARS1 QKI QPCT QSER1 QTMAN RAB10 RAB11A RAB12 RAB34 RAB6A RABAC1 RABGAP1 RAC1 RACGAP1 RAD21 RAF1 RALB RALBP1 RALGAPA1 RAMP2 RANBP1 RAP1B RAPGEF2 RAPGEF4 RARRES1 RARRES2 RASA1 RASGEF1B RASIP1 RASL11A RASL12 RASSF4 RB1 RB1CC1 RBCK1 RBFOX2 RBM18 RBM26 RBM4 RBM5 RBM6 RBPJ RBPMS RCAN2 RDX RECQL REEP3 RENBP RETREG1 REV3L REXO2 RFC1 RFC2 RFC3 RFLNB RFTN1 RFTN2 RFWD3 RGL2 RGS1 RGS10 RGS3 RHOBTB3 RHOG RHOJ RHOT1 RIC8A RILPL1 RIPOR1 RNASE6 RNASEH2B RND3 RNF103 RNF114 RNF13 RNF167 RNF19B RNF20 RNPS1 ROBO4 ROCK1 ROCK2 RPA2 RPA3 RPL10 RPL12 RPL13A RPL14 RPL17-C18orf32 RPL26 RPL28 RPL32 RPL37 RPL4 RPS21 RPS28 RPS3A RPS5 RPS6 RRAD RRAS2 RRBP1 RRM1 RRM2 RSL1D1 RSL24D1 RSU1 RTF2 RTKN RTL10 RTN3 RUFY3 RXRG RYR2 S100A1 S100A13 S100A4 S100B SAE1 SAFB SAPCD1 SAR1A SARAF SAV1 SBDS SBSPON SCAF11 SCN7A SCP2 SCPEP1 SDC1 SDCBP SDCBP2 SDHB SEC11C SEC22B SEC24D SEC31A SEC61G SECISBP2 SECISBP2L SELENOH SELENOK SELENOM SELENOT SEMA3B SEMA3C SEMA4B SEMA6A SEMA6D SEPTIN10 SEPTIN11 SERBP1 SERF2 SERINC1 SERPINE2 SERPINF1 SERPING1 SETDB2 SF3A3 SF3B3 SF3B5 SF3B6 SFRP2 SFRP5 SGCE SGK1 SH3BGRL SH3BGRL3 SH3BP5 SH3GL3 SH3GLB1 SH3KBP1 SH3TC2 SHISA4 SHMT2 SIAH1 SIPA1L2 SIRT2 SIX3 SKAP2 SKIC3 SKP1 SLC10A3 SLC12A2 SLC16A1 SLC20A1 SLC22A17 SLC22A3 SLC24A5 SLC25A3 SLC27A3 SLC27A6 SLC29A1 SLC2A1 SLC35B2 SLC35F1 SLC38A8 SLC39A10 SLC39A6 SLC39A7 SLC3A2 SLC40A1 SLC43A3 SLC44A1 SLC44A2 SLC44A3 SLC44A4 SLC45A2 SLC5A3 SLC66A3 SLC7A2 SLC7A7 SLC9A9 SLCO2A1 SLK SLMAP SLTM SMAGP SMARCA1 SMARCA2 SMARCA4 SMARCA5 SMARCB1 SMARCC1 SMARCC2 SMARCD3 SMARCE1 SMC2 SMC3 SMC4 SMIM30 SMOC1 SMTN SNAPC5 SNCA SNCG SNRK SNRNP70 SNRPC SNRPD1 SNRPF SNTA1 SNTB2 SNX1 SNX10 SNX12 SNX2 SNX3 SNX30 SNX6 SOD1 SORBS2 SORT1 SP3 SPAG9 SPARC SPARCL1 SPAST SPATS2 SPATS2L SPCS1 SPINT2 SPP1 SPTAN1 SPTBN1 SQSTM1 SRGN SRP19 SRPK2 SRPRA SRPRB SRPX SRRM2 SRSF10 SRSF4 SRSF9 SSR1 SSRP1 ST3GAL4 ST8SIA4 STAB1 STAMBPL1 STARD13 STARD3 STARD3NL STAT1 STAU2 STIM2 STK17A STK17B STOM STT3A STX4 STXBP3 SUCLG1 SUPV3L1 SVEP1 SYNCRIP SYNE1 SYNGR2 SYNPO2 SYT11 TACC1 TAF15 TAF7 TAGLN2 TAMALIN TAOK2 TARDBP TAX1BP1 TAX1BP3 TBC1D1 TBC1D9B TBCB TBX2 TBXAS1 TCAF1 TCEAL9 TCERG1 TCF19 TCF25 TCF4 TCIM TCOF1 TCP1 TEAD1 TEK TENM3 TENM4 TENT2 TES TESC TFEC TFPI TGFB2 TGFB3 TGFBI TGFBR2 TGIF1 TGM2 THBS1 THOC2 THSD1 TIA1 TIAL1 TIE1 TIMM8B TIMP1 TINAGL1 TIPARP TJP1 TK1 TLN1 TLN2 TLR4 TM4SF1 TM4SF18 TM6SF1 TMBIM1 TMBIM6 TMED3 TMEM100 TMEM106B TMEM109 TMEM126A TMEM131 TMEM204 TMEM205 TMEM258 TMEM268 TMEM43 TMEM44 TMEM45A TMEM60 TMEM88 TMPO TMSB10 TMTC2 TNC TNF TNFAIP3 TNFRSF1B TNFRSF21 TNFSF10 TNMD TNRC6A TOB1 TOLLIP TOM1 TOMM20 TOMM22 TOP1 TOP2A TOP2B TOPAZ1 TOX4 TP53I11 TPD52 TPD52L1 TPGS2 TPI1 TPM1 TPM4 TPR TPST1 TPST2 TPX2 TRA2A TRABD2A TRAK2 TRAPPC3 TRIM2 TRIM28 TRIM37 TRIM38 TRIM47 TRMT2A TRPM1 TRPV2 TSC22D3 TSC22D4 TSG101 TSNAX TSPAN15 TUBB TUBG1 TUT7 TVP23B TWSG1 TXNDC12 TXNDC5 TXNIP TXNRD1 TYR TYROBP TYRP1 UACA UBA2 UBB UBE2C UBE2D3 UBE2G1 UBE2R2 UBE2T UBL5 UBR5 UBXN1 UBXN4 UCP2 UFD1 UGCG UGDH UGT8 ULK2 UQCRC1 UQCRQ USF2 USP1 USP19 USP34 USP4 USP47 USP8 UTP11 UTRN VAMP5 VAMP8 VASN VCAN VCL VDAC2 VDAC3 VGLL3 VGLL4 VIM VIRMA VKORC1 VPS29 VPS36 VSIG4 VTA1 VTI1B VWF WAPL WARS1 WBP11 WDR1 WDR26 WDR33 WLS WNK1 WRNIP1 WSB1 WWC2 WWP1 XBP1 XPC XPO1 XRN2 YIPF5 YTHDC1 YTHDF2 YWHAB YWHAE YWHAH YWHAQ YWHAZ ZEB2 ZFAND6 ZFC3H1 ZFP36 ZFP36L2 ZFR ZMYM2 ZMYND11 ZNF106 ZNF24 ZNF277 ZNF292 ZNF326 ZNF503 ZNF521 ZNF638 ZNF664 ZNF706 ZRANB2 ZYX

Column: iovs-66-6-83_s002.xlsx-FB_DEG-gene
Genes (955): AARS1 ABHD17B ABI1 ABI3BP ABL1 ABLIM1 ACAA2 ACAN ACAT1 ACIN1 ACKR3 ACLY ACSL3 ACTA2 ADAM10 ADAM22 ADAMTS1 ADAMTS2 ADAMTS5 ADAMTSL3 ADAMTSL4 ADD3 ADGRD1 ADGRL2 ADH5 ADNP AEBP1 AFF4 AGTR1 AKAP12 AKAP8L AKIRIN2 AKT3 ALDH18A1 ALDH1A1 ALDOC ALG5 ANGPTL1 ANGPTL4 ANGPTL7 ANK2 ANKRD12 ANKRD50 ANTXR2 ANXA11 ANXA3 ANXA7 ANXA8 AOPEP AOX1 APC APEX1 APLP2 APOD APP ARF6 ARHGAP21 ARHGAP29 ARID4B ARIH1 ARL14EP ARL4A ARL6IP1 ARL6IP5 ARMCX2 ARMCX3 ARPC1B ARSL ASPN ATL3 ATN1 ATOX1 ATP1B3 ATP2A2 ATP6V1E1 ATRNL1 AXL AZIN1 B2M BAG3 BCAS2 BCLAF1 BDH2 BEX5 BGN BICC1 BMP1 BMP4 BNC2 BNIP3L BOC BPTF BRD2 BST1 BTG1 BZW2 C11orf96 C1QTNF2 C1R C1S C5orf24 CADM1 CADM3 CALD1 CALM1 CALU CAMK2D CAND1 CAPG CAPN2 CAPN6 CASK CAST CAT CCAR1 CCDC66 CCDC8 CCDC80 CCIN CCN3 CCNL1 CCNT2 CD164 CD34 CD44 CDC16 CDH11 CDK4 CDO1 CDON CEBPG CELF2 CEP170 CEP95 CERKL CERS4 CETN2 CFAP61 CGREF1 CHD1 CHD9 CHN1 CHRDL1 CILP CISD3 CKAP4 CLIC4 CLIP1 CLK1 CLK4 CLU CMTM3 CNBP CNRIP1 COA3 COCH COL11A1 COL11A2 COL12A1 COL14A1 COL16A1 COL1A1 COL1A2 COL23A1 COL2A1 COL3A1 COL4A1 COL4A2 COL5A2 COL5A3 COL6A1 COL6A6 COL8A1 COLEC12 COMT COPA COPZ2 COQ10B CP CPNE8 CPSF6 CPXM1 CPXM2 CPZ CRABP1 CRABP2 CREB3L1 CREB5 CREG1 CRISPLD1 CRTAP CRYAB CS CSGALNACT1 CSRNP1 CTNNA1 CTSC CTSK CTSZ CUL7 CYB5A CYB5R3 CYFIP1 CYP1B1 CYP39A1 CYP4B1 CYSTM1 CYTH1 DAB2 DCAF13 DCBLD2 DCHS1 DCLK1 DCN DDAH2 DDB1 DDIT3 DDIT4 DDR2 DDX17 DDX39B DDX3X DDX46 DDX5 DEK DENR DKK2 DKK3 DLC1 DLG2 DLK1 DNAJB9 DOCK10 DOCK7 DPT DSEL DST DSTN DUSP1 DYNC1LI2 DYNLL2 DZIP3 EBF1 EBF2 ECHS1 ECM2 ECRG4 EDN3 EDNRA EFEMP1 EFNB1 EGR1 EHBP1 EIF2B3 EIF3F EIF3J EIF4E EIF5 ELF1 ELL2 ELOVL5 EMB EMC2 EMD EMILIN1 EMILIN2 EMP1 EPB41L2 EPHB2 EPHB3 EPHX1 EPRS1 EPYC ETF1 ETFB ETNK1 ETV1 EXOC2 EXT1 EZR FABP5 FADS2 FADS3 FAM107B FAM13B FAM180A FAP FARP1 FARSB FAT4 FBLN1 FBLN2 FBLN5 FBN1 FBN2 FBXO11 FBXO30 FBXW8 FCGRT FERMT2 FEZ2 FGFR1 FGFR2 FHL2 FIBIN FILIP1L FKBP10 FKBP14 FKBP5 FKBP7 FMOD FN1 FNBP4 FNDC1 FNDC3B FOLH1 FOS FOSB FOXC1 FOXF2 FRA10AC1 FRMD4A FRMD6 FST FSTL1 FXYD6 FYN FZD2 FZD4 GABBR1 GADD45A GADD45G GALNT2 GARS1 GAS2 GASK1B GEM GFPT2 GGCX GLRB GLS GLT8D1 GLT8D2 GLUL GMFB GNAL GNL3 GOLGA4 GOLT1B GOPC GPBP1 GPC3 GPC6 GPX7 GPX8 GRN GSN GSPT1 GSTA5 GSTM2 GSTM3 GSTO1 GUCY1A1 GULP1 H2AJ HAPSTR1 HDAC2 HDGFL3 HDIP1 HECTD2 HEG1 HERPUD1 HES1 HEXB HIBADH HIF1A HIPK1 HK1 HK2 HLF HMGN3 HMOX1 HNRNPD HNRNPH1 HNRNPR HOOK3 HSD11B1 HSD17B12 HSDL2 HSP90AB1 HSPA2 HSPA4 HSPA5 HSPA9 HSPB1 HSPD1 HSPG2 HSPH1 HTRA1 ICE2 ID1 ID2 IDH2 IER3 IFNGR1 IFRD1 IGF1 IGF2R IGFBP4 IGFBP5 IGFBP6 IGSF10 IGSF3 IKBIP IL6ST IMPDH2 INMT IP6K2 IPO7 IQSEC1 IRX1 ISCU ISLR ITGAV ITGB5 ITGBL1 ITIH5 ITM2A ITPR3 ITSN1 IVNS1ABP JAG1 JAM3 JMJD1C JUN KANK1 KANSL2 KAZALD1 KCNK1 KCTD9 KDELR2 KDELR3 KDM1A KDM2A KDM5A KDM5B KDM6B KERA KIDINS220 KIF1B KIF2A KIF3A KIF5B KIRREL1 KLF10 KLF6 KLF9 KLHL24 KLHL3 KMT2E LAMA2 LAMA4 LAMB1 LAMB2 LAMC1 LAMP1 LAMP2 LAPTM4A LAPTM4B LARP1B LASP1 LDB2 LDHB LEPR LGALS3 LGI1 LIMA1 LIMCH1 LLGL1 LMAN1 LMAN2 LMCD1 LMNA LMO4 LOX LOXL1 LOXL2 LPGAT1 LPL LPP LRIG1 LRP10 LRRC17 LRRC49 LRRC59 LUC7L LUM LVRN MACO1 MAFB MAGED1 MAGED2 MAP1B MAP3K2 MAPK13 MAPK6 MARCKS MARCKSL1 MARK3 MATN2 MCAM MDK MED13L MEDAG MEST METAP2 MFAP4 MFAP5 MFF MGAT2 MGP MGST3 MICOS10 MIER1 MKX MLEC MMP16 MMP2 MMP23B MRPL17 MRPL52 MRPS23 MSL1 MSX1 MTOR MYADM MYC MYH10 MYL12A MYL9 MYLIP MYO1B MYO1D MYOC MYOF NAA16 NAB1 NAGLU NANS NAP1L1 NASP NAV1 NBL1 NCAM1 NCKAP1 NCOA4 NCOR1 NDN NDNF NDRG2 NECTIN3 NELFCD NEXN NFATC2 NFE2L2 NFIA NFIL3 NFKB1 NFKBIA NFKBIZ NID2 NKTR NNT NPC2 NR2F1 NR2F2 NR4A1 NR4A2 NR4A3 NRK NRP2 NSUN7 NT5E NTRK2 NUAK1 NUDT21 NUP98 NUPR1 OBSL1 OCIAD1 OCIAD2 ODC1 ODF2L OGN OLFML2B OMD OSBPL9 OSER1 OSR2 P3H1 P3H3 P3H4 P4HA1 P4HA2 P4HA3 PAFAH1B3 PAIP2 PAK2 PAM PAMR1 PAPSS2 PARP1 PBRM1 PCF11 PCOLCE PCOLCE2 PCSK5 PDCD4 PDCD6 PDE5A PDE7A PDGFC PDGFRB PDGFRL PDIA5 PDS5B PDZRN3 PEA15 PEAR1 PEBP1 PEG10 PER1 PET100 PFDN5 PGF PGM3 PHACTR2 PHB2 PHC2 PHF10 PHLDB1 PICALM PIK3C2B PIK3R1 PKD2 PKDCC PLA2G7 PLAAT3 PLAGL1 PLAT PLAU PLCG1 PLK2 PLOD1 PLOD2 PLPP1 PMEPA1 PNN PNRC1 PODN POGLUT2 POGLUT3 POLR2G POLR2M PON2 POP4 POSTN PPFIBP1 PPIB PPIC PPP1CA PPP1CC PPP1R2 PPP3CA PPP4R2 PPP4R3A PRDX4 PRDX6 PRELP PRKAR1A PRKAR2A PRPF3 PRRC1 PRRX1 PRSS23 PSAP PSIP1 PSMA1 PSMA6 PSME1 PTCH2 PTGFR PTGR1 PTGS1 PTGS2 PTN PTPDC1 PTPN13 PTPN9 PTPRA PTPRD PURA PXDC1 PYCR1 QSOX1 QTMAN RAB10 RAB23 RABGAP1 RAD21 RALBP1 RAMP2 RARB RARRES1 RARRES2 RASSF2 RBBP6 RBCK1 RBM26 RBM5 RBMS1 RBMS3 RECK REEP3 RFLNB RFTN1 RFTN2 RHOA RHOJ RMND5A RNASEH2B RND3 RNF19A RNF19B RNPS1 RPL10 RPL14 RPL17-C18orf32 RPL28 RRBP1 RSPRY1 RTF1 RTF2 RTL10 RTN4 S100A1 S100A13 S100A4 SAFB SAPCD1 SAR1A SCARA3 SCARA5 SCP2 SDC1 SDC4 SDCBP SDCBP2 SEC11C SEC13 SEC22B SEC24D SEC31A SEC61G SELENBP1 SEMA3C SERBP1 SERINC3 SERP1 SERPINE2 SERPINF1 SERPING1 SF1 SF3A1 SFPQ SFRP2 SFRP4 SGCE SGK1 SGMS1 SH3BGRL3 SH3BP5 SH3D19 SH3GLB1 SKIC3 SKIL SLC16A1 SLC20A1 SLC22A17 SLC29A1 SLC30A5 SLC35E2B SLC38A2 SLC3A2 SLC43A3 SLC44A1 SLC47A1 SLC5A3 SLC5A6 SLC7A2 SLMAP SMARCA1 SMARCA2 SMARCA4 SMARCA5 SMARCC1 SMARCE1 SMO SMOC1 SMURF2 SNAPIN SNRNP70 SNRPN SNTB2 SNX6 SOD1 SORL1 SP3 SPARC SPARCL1 SPATS2 SPATS2L SPON1 SPTAN1 SPTBN1 SQSTM1 SRPX SRRM2 SRSF3 SRSF5 SSR2 SSR4 STAT3 STAU2 STEAP4 STK38 STON2 STX4 SUB1 SULF1 SUPT20H SUPT4H1 SVEP1 SVIL TACC1 TAGLN2 TAX1BP3 TCAF1 TCEAL8 TCEAL9 TCF4 TENM4 TENT5A TES TFPI TGFB2 TGFBI TGFBR2 TGIF1 TGM2 THBS1 THBS2 THBS4 THRA TIA1 TIMP3 TIPARP TKT TLN1 TLN2 TM4SF1 TMBIM1 TMED3 TMEM100 TMEM106B TMEM205 TMEM43 TMEM45A TMEM60 TMPO TMSB10 TNC TNFRSF12A TNMD TNRC6A TOB1 TOP1 TOPAZ1 TPM4 TPST1 TRA2A TRA2B TRABD2A TRAFD1 TRAM1 TRIM2 TRIO TRO TSC22D3 TUBA4A TUBB TUT7 TXN TXNDC5 TXNIP TXNRD1 UACA UAP1 UBB UBE2B UBE2G1 UBE2K UBR5 UFSP2 UGDH ULK2 USP19 USP8 UTRN VASN VCAN VCL VGLL4 VIM VKORC1 VPS35 WDR26 WIPI1 WLS WNK1 WNT2B WSB1 WWTR1 XPO1 YBX3 YIPF5 YPEL5 YWHAH YWHAZ ZBTB20 ZC3H13 ZEB1 ZEB2 ZFP36 ZFP36L2 ZMIZ1 ZMYND11 ZNF277 ZNF326 ZNF503 ZNF521 ZNF638 ZNFX1 ZRANB2 ZSWIM6

Column: iovs-66-6-83_s002.xlsx-TF_DEG-Differential_transcription_factors_in_true_developmental_timing
Genes (35): ARID4B CSRNP1 DDIT3 EGR1 ELF1 FOS FOXF2 HES1 HIF1A HLF ID1 ID2 IRX1 KLF6 KLF9 MYC NFE2L1 NFE2L2 NME1 NR2F2 NR3C1 NR4A1 NR4A2 PLAGL1 PRRX1 SMARCC1 SP3 STAT3 TAX1BP1 THRA TSC22D3 ZBTB20 ZNF292 ZNF341 ZNFX1

Column: iovs-66-6-83_s002.xlsx-TF_DEG-Specific_transcription_factors_of_two_fibroblast_subpopulations_at_different_developmental_stages
Genes (63): AFF4 BBX BNC2 CEBPG CREB3L1 CSRNP1 DDIT3 EGR1 ELF2 EPAS1 ETV1 FOS FOSB FOXF2 HBP1 HES1 HIF1A HLF ID1 ID2 KLF10 KLF6 KMT2C MKX MYC NCOR1 NFATC2 NFE2L1 NFE2L2 NFIA NFIB NFIL3 NFKB1 NR2F2 NR3C1 NR4A1 NR4A2 NR4A3 PBRM1 PBX1 PLAGL1 PRRX1 RARB RBCK1 RCOR3 SMARCE1 STAT3 TCF4 TGIF1 TSC22D3 YBX3 ZBTB20 ZEB1 ZEB2 ZFP36L2 ZMIZ1 ZNF277 ZNF326 ZNF341 ZNF503 ZNF521 ZNF706 ZNF746

Column: iovs-66-6-83_s004.xlsx-COLLAGENS-gene
Genes (33): COL11A1 COL11A2 COL12A1 COL14A1 COL15A1 COL16A1 COL17A1 COL19A1 COL1A1 COL1A2 COL21A1 COL23A1 COL24A1 COL25A1 COL26A1 COL28A1 COL2A1 COL3A1 COL4A1 COL4A2 COL4A3 COL4A4 COL4A5 COL4A6 COL5A2 COL5A3 COL6A1 COL6A5 COL6A6 COL8A1 COL8A2 COL9A1 COL9A2

Column: iovs-66-6-83_s004.xlsx-PROTEOGLYCANS-gene
Genes (29): ACAN ASPN BCAN BGN CHADL DCN EPYC ESM1 FMOD HAPLN1 HSPG2 IMPG1 IMPG2 KERA LUM NCAN NYX OGN OMD OPTC PODN PODNL1 PRELP PRG3 SPOCK1 SPOCK2 SPOCK3 SRGN VCAN

Column: iovs-66-6-83_s004.xlsx-ECM_GLYCOPROTEINS-gene
Genes (153): ABI3BP ADIPOQ AEBP1 AMBN BGLAP BMPER CCN1 CCN2 CCN3 CCN4 CCN6 CDCP2 CILP COCH COLQ CRELD1 CRELD2 CRIM1 CRISPLD1 CRISPLD2 DMP1 DPT ECM1 ECM2 EDIL3 EFEMP1 EFEMP2 EGFLAM EMILIN1 EMILIN2 EMILIN3 FBLN1 FBLN2 FBLN5 FBLN7 FBN1 FBN2 FBN3 FGA FGB FGG FGL1 FGL2 FN1 FNDC1 FNDC7 FNDC8 FRAS1 GLDN HMCN1 IBSP IGFALS IGFBP1 IGFBP4 IGFBP5 IGFBP6 IGFBPL1 IGSF10 INTS14 INTS6L KCP LAMA1 LAMA2 LAMA3 LAMA4 LAMB1 LAMB2 LAMB3 LAMC1 LAMC2 LAMC3 LGI1 LGI2 LGI3 LGI4 LTBP1 LTBP2 MATN1 MATN2 MATN3 MATN4 MEPE MFAP1 MFAP3 MFAP4 MFAP5 MGP MMRN1 MMRN2 NDNF NELL1 NELL2 NID1 NID2 NPNT NTN1 NTN3 NTN4 NTN5 NTNG1 NTNG2 OIT3 OTOG OTOL1 PAPLN PCOLCE PCOLCE2 POSTN PXDN PXDNL RSPO2 RSPO3 SBSPON SLIT1 SLIT2 SLIT3 SMOC1 SPARC SPARCL1 SPON1 SPP1 SRPX SRPX2 SVEP1 TECTA TECTB TGFBI THBS1 THBS2 THBS3 THBS4 TINAG TINAGL1 TNC TNFAIP6 TNN TNR TSKU TSPEAR VIT VTN VWA1 VWA2 VWA3A VWA5B1 VWA5B2 VWA7 VWCE VWF ZP1 ZP2 ZP4 ZPLD1

Column: iovs-66-6-83_s004.xlsx-ECM_AFFILIATED-gene
Genes (99): ANXA1 ANXA10 ANXA11 ANXA13 ANXA2 ANXA3 ANXA4 ANXA5 ANXA6 ANXA7 ANXA8 ANXA9 C1QA C1QB C1QC C1QL1 C1QL3 C1QL4 C1QTNF1 C1QTNF2 C1QTNF5 C1QTNF7 CD209 CLEC12B CLEC14A CLEC19A CLEC1A CLEC2L CLEC3A CLEC4A CLEC4D CLEC4E CLEC5A CLEC7A COLEC10 COLEC12 CSPG4 CSPG5 ELFN2 EMCN FREM1 FREM2 FREM3 GPC3 GPC4 GPC5 GPC6 GREM1 HPX ITLN1 ITLN2 LGALS1 LGALS12 LGALS2 LGALS3 LGALS4 LGALS8 LGALSL LMAN1 LMAN1L MBL2 MUC15 MUC20 MUC5AC OVGP1 PARM1 PLXDC1 PLXDC2 PLXNA1 PLXNA2 PLXNA3 PLXNA4 PLXNB1 PLXNB2 PLXNB3 PLXND1 REG1A SDC1 SDC3 SDC4 SEMA3A SEMA3B SEMA3C SEMA3D SEMA3E SEMA3F SEMA3G SEMA4A SEMA4B SEMA4C SEMA4D SEMA4F SEMA4G SEMA5A SEMA5B SEMA6A SEMA6C SEMA6D SFTPD

Column: iovs-66-6-83_s004.xlsx-ECM_REGULATORS-gene
Genes (180): A2M A2ML1 ADAM10 ADAM11 ADAM12 ADAM15 ADAM17 ADAM18 ADAM19 ADAM2 ADAM21 ADAM22 ADAM23 ADAM28 ADAM30 ADAM33 ADAM7 ADAM8 ADAM9 ADAMDEC1 ADAMTS1 ADAMTS10 ADAMTS12 ADAMTS14 ADAMTS15 ADAMTS16 ADAMTS17 ADAMTS18 ADAMTS19 ADAMTS2 ADAMTS20 ADAMTS3 ADAMTS4 ADAMTS5 ADAMTS6 ADAMTS7 ADAMTS8 ADAMTS9 ADAMTSL1 ADAMTSL3 ADAMTSL4 AGT BMP1 C17orf58 CD109 CELA1 CPN2 CST7 CST8 CSTA CSTB CSTL1 CTSA CTSB CTSC CTSE CTSF CTSK CTSO CTSS CTSV CTSZ EGLN1 EGLN2 F10 F12 F13B F9 FAM20A FAM20B HABP2 HPSE HPSE2 HRG HTRA1 HTRA4 HYAL1 HYAL2 HYAL3 HYAL4 ITIH1 ITIH2 ITIH3 ITIH4 ITIH5 ITIH6 KAZALD1 KNG1 KY LOX LOXL1 LOXL2 LOXL3 LOXL4 LPA MASP1 MEP1B MMP1 MMP10 MMP11 MMP12 MMP13 MMP15 MMP16 MMP2 MMP20 MMP21 MMP23B MMP24 MMP25 MMP26 MMP27 MMP28 MMP3 MMP7 MMP8 MMP9 NGLY1 OGFOD1 OGFOD2 P3H1 P3H2 P3H3 P4HA1 P4HA2 P4HA3 P4HTM PAMR1 PAPPA PAPPA2 PCSK5 PCSK6 PLAT PLAU PLG PLOD1 PLOD2 PRSS12 SERPINA1 SERPINA10 SERPINA12 SERPINA3 SERPINA6 SERPINA7 SERPINA9 SERPINB10 SERPINB11 SERPINB12 SERPINB13 SERPINB2 SERPINB5 SERPINB7 SERPINB8 SERPINB9 SERPINC1 SERPIND1 SERPINE1 SERPINE2 SERPINE3 SERPINF1 SERPINF2 SERPING1 SERPINI1 SERPINI2 SLPI SPAM1 ST14 SULF1 SULF2 TGM1 TGM2 TGM5 TGM6 TGM7 TIMP1 TIMP2 TIMP3 TIMP4 TLL2 TMPRSS15

Column: iovs-66-6-83_s004.xlsx-SECRETED_FACTORS-gene
Genes (224): ANGPT1 ANGPT2 ANGPT4 ANGPTL1 ANGPTL2 ANGPTL3 ANGPTL4 ANGPTL5 ANGPTL7 AREG ARTN BDNF BMP10 BMP15 BMP2 BMP3 BMP4 BMP5 BMP6 BRINP2 BRINP3 BTC CBLN3 CBLN4 CCBE1 CCL11 CCL13 CCL14 CCL19 CCL2 CCL20 CCL21 CCL22 CCL5 CFC1 CHRD CHRDL1 CHRDL2 CLCF1 CNTF CRHBP CRLF3 CRNN CSF1 CSF2 CSF3 CTF1 CX3CL1 CXCL10 CXCL11 CXCL13 CXCL14 CXCL5 CXCL8 CXCL9 DHH EDA EGF EGFL8 EPGN EPO EREG FASLG FGF1 FGF10 FGF11 FGF12 FGF13 FGF14 FGF16 FGF18 FGF19 FGF2 FGF21 FGF23 FGF4 FGF5 FGF6 FGF7 FGF9 FGFBP1 FRZB FST FSTL1 GDF10 GDF11 GDF2 GDF3 GDF5 GDF6 GDF7 GDF9 GDNF HBEGF HCFC1 HCFC2 HGF HHIP IFNB1 IFNE IFNG IGF1 IHH IL12A IL12B IL13 IL15 IL16 IL17A IL17B IL17D IL17F IL19 IL1A IL1B IL1RN IL20 IL22 IL23A IL24 IL25 IL26 IL34 IL36A IL36G IL5 IL7 IL9 INHA INHBA INHBB INHBC INHBE INS INSL5 INSL6 ISM1 KITLG LEP LIF LTB MDK MEGF10 MEGF11 MEGF9 MST1 MSTN NGF NODAL NRG1 NTF3 NTF4 PDGFA PDGFB PDGFC PDGFD PGF PIK3IP1 PPBP PSPN PTN RPTN S100A1 S100A11 S100A12 S100A13 S100A14 S100A16 S100A2 S100A3 S100A4 S100A5 S100A8 S100A9 S100B S100G S100P SCUBE2 SCUBE3 SFRP2 SFRP4 SFRP5 SHH TCHH TCHHL1 TGFA TGFB2 TGFB3 THPO TNF TNFSF11 TNFSF12 TNFSF13 TNFSF14 TNFSF15 TNFSF18 TNFSF4 TNFSF8 TNFSF9 TPO VEGFA VEGFC VEGFD VWC2 VWC2L WFIKKN2 WIF1 WNT1 WNT10A WNT10B WNT11 WNT16 WNT2 WNT2B WNT3 WNT3A WNT5A WNT5B WNT6 WNT7A WNT8A WNT8B WNT9A WNT9B
